Gene lists read by software from the paper's tables and supplementary files (Rummagene). Names were converted to human gene symbols, whatever the organism studied; row order is not kept.

Genes (5): HECTD1, HUWE1, NEDD4, UBE3C, UBR5
Column: CBIC-18-1415.nxml--HECT_ubiquitin_ligase
Caption: E3 ubiquitin ligases. Our data show that the HECT domains of NEDD4, UBE3C, and HECTD**1**  Summary of the compatibility between ABPs (including recently developed Ub‐Dha)42 and HECT ubiquitin ligasesNEDD4UBE3CHUWE1HECTD1UBR5

Paper: PMC5575557
